Paper: PMC6556154
Gene lists read by software from the paper's tables and supplementary files (Rummagene). Names were converted to human gene symbols, whatever the organism studied; row order is not kept.

Column: 10528_2018_Article_9899.nxml--Gene
Caption: (Hong et al. 2015). Based on these data, gene regions were determined (see Table **3**)  Targeted gene regionsStartTENM2LDLRAD4SLC9C2RASGRP4MFSD1IL4NMUR2GPR141BLKA2BP1 (RBFOX1)
Genes (10): BLK GPR141 IL4 LDLRAD4 MFSD1 NMUR2 RASGRP4 RBFOX1 SLC9C2 TENM2

Column: 10528_2018_Article_9899.nxml--Periodontitis_genes
Caption: (Hong et al. 2015). Based on these data, gene regions were determined (see Table **3**)  Targeted gene regionsStartTENM2LDLRAD4SLC9C2RASGRP4MFSD1IL4NMUR2GPR141BLKA2BP1 (RBFOX1)
Genes (9): BLK GPR141 IL4 LDLRAD4 MFSD1 NMUR2 RASGRP4 SLC9C2 TENM2

Column: 10528_2018_9899_MOESM1_ESM.xlsx-Sheet6-Unnamed_0
Caption: Supplementary material 1 (XLSX 624 kb)
Genes (9): BLK GPR141 IL4 LDLRAD4 MFSD1 RASGRP4 RBFOX1 SLC9C2 TENM2
